Source: Rummagene, which extracts columns of genes from supplementary tables. Genes are given as human symbols even where the study used another organism, and not in the table's order.

Genes (166): ACO1, ACSL1, ACTN1, AFTPH, AHCYL2, AKR1A1, AMPH, ANP32E, AP1M1, APC, ARID4B, ASB6, ATOSA, ATP2A2, ATP6V0A1, ATRX, BCAS2, BCCIP, BLTP1, BPHL, BRD7, CAMK2A, CARMIL1, CCDC126, CCDC127, CCNG1, CCNL2, CFAP36, CHD1, CHL1, COMT, CPEB4, CSRP1, CTNNB1, CYLD, DCLK1, DCTN2, DCTN4, DDX47, DEGS1, DNM1, DUS2, DYNC1H1, EAPP, ECPAS, EEF2, EEF2K, EIF1, EIF2S3, ELMOD1, ENPP2, EPB41L3, EPRS1, EXOC1, EXOC7, FBXW11, GAD2, GET3, GGT7, GLCE, GNAI2, GPHN, GPN1, GRIN1, GSN, HDAC3, HEPACAM, HSP90AA1, HSPA8, IFT56, IQSEC1, ISYNA1, ITPR1, KIF13A, KIF21A, KLF6, LDHB, LRRCC1, LYPLA1, MBP, MDN1, MFF, MKRN2, MRPL3, MYO1D, NEFM, NOMO3, NOSIP, NPEPL1, NPTN, OMG, P4HB, PARN, PDCD10, PEF1, PGAM1, PHAX, PIP4K2A, PITPNB, PMS2, POLG, PPP1R7, PRMT7, PSAP, PSTPIP1, PTER, QKI, RAD50, RALGAPB, RAP1A, RAP1GDS1, RBM12, RBM25, RBM5, RMND5B, RPL12, RPLP0, RUFY1, RUNDC1, SBNO1, SDHD, SEC62, SF3B1, SH3PXD2A, SKIC3, SLC24A2, SLC27A1, SLC66A1, SOX9, SPARC, SRI, SRPK1, SS18, STAG2, STAU1, SUPT20H, SYAP1, TAOK3, TAX1BP1, TCIRG1, TF, TIA1, TKT, TMEM205, TOPORS, TPR, TRIM37, TSG101, TUBG1, TXNDC15, TXNRD3, UBE2D2, UBQLN1, UCHL1, UNC13C, VPS13A, VPS26C, WAC, WDR43, XPO1, YIPF1, YWHAZ, ZEB2, ZFR, ZNF326, ZNF423
Column: ncomms13107-s2.xlsx-工作表1-Table_1_Comparison_our_chromosomal_assignment_with_previous_fluorescence_in_situ_hybridization_results
Caption: Supplementary Data 1Comparing five-pacer viper's chromosomal assignment vs. reported fluorescence in situ hybridization results

Paper: PMC5059746 (part 4 of 4)
